Source: Rummagene, which extracts columns of genes from supplementary tables. Genes are given as human symbols even where the study used another organism, and not in the table's order.

Genes (1086): A1CF, ABI1, ABI2, ABL1, ABL2, ACP3, ACSL3, ACSL6, ACVR1, ACVR1B, ACVR1C, ACVR2A, ACY1, ADAMTS18, ADAMTS9, ADARB1, AFF1, AFF3, AFF4, AHCYL1, AHR, AHRR, AIM2, AIMP1, AIMP2, AJAP1, AJUBA, AKAP12, AKAP9, AKT1, AKT2, AKT3, ALB, ALPL, ANGPTL4, ANP32A, ANXA1, ANXA7, APAF1, APC, APOL1, ARAF, ARB2A, ARF1, ARHGAP26, ARHGAP29, ARHGAP35, ARHGAP5, ARHGEF12, ARID1A, ARID1B, ARID2, ARID4A, ARID4B, ARID5B, ARL11, ARL6IP5, ARMC10, ARMC5, ARNT, ASPSCR1, ASS1, ASXL1, ASXL2, ATF1, ATF3, ATF7IP, ATG5, ATM, ATP1A1, ATR, ATRX, AXIN1, AZGP1, B2M, BACH1, BACH2, BANP, BAP1, BASP1, BATF2, BAX, BBC3, BCL10, BCL11B, BCL2, BCL3, BCL7A, BCL9L, BCORL1, BCR, BECN1, BICRA, BIN1, BIRC3, BIRC6, BLCAP, BLM, BLNK, BMF, BMPR1A, BMPR2, BNIP3L, BRAF, BRCA1, BRCA2, BRD4, BRD7, BRF1, BRMS1, BTG3, BUB1B, C3orf70, CABLES1, CACNA1D, CADM2, CADM3, CALR, CAMK2N1, CAMTA1, CANT1, CAPG, CARD11, CARS1, CASP2, CASP8, CAT, CAV1, CAVIN3, CBFA2T3, CBFB, CBL, CBLB, CBLC, CBX5, CCAR1, CCAR2, CCDC136, CCDC6, CCDC66, CCDC91, CCNB1IP1, CCNC, CCND1, CCND2, CCND3, CCNE1, CD28, CD4, CD44, CD58, CD70, CD74, CD79A, CD82, CDC27, CDC50A, CDC73, CDCP1, CDH1, CDH11, CDH13, CDH17, CDH4, CDK12, CDK4, CDK6, CDKN1A, CDKN1B, CEACAM1, CEBPA, CEBPD, CEP43, CFTR, CHD1, CHD2, CHD4, CHEK1, CHEK2, CHFR, CIITA, CIZ1, CLIP1, CLTC, CLU, CMTM3, CNBP, CNDP2, CNN1, CNTRL, COP1, COPS2, CPNE7, CREB1, CREB3L1, CREB3L2, CREBBP, CREM, CRIPTO, CRTC1, CRTC3, CS, CSDE1, CSF3R, CSMD1, CSMD3, CSNK1A1, CSRNP1, CTCF, CTCFL, CTDSPL, CTNNB1, CTNNBIP1, CTNND1, CTNND2, CUL1, CUL2, CUL3, CUL5, CUX1, CXCR2, CXXC5, CYB5A, CYGB, CYSLTR2, DAB2IP, DACH1, DAPK1, DAPK2, DAPK3, DCDC2, DCN, DCTN1, DCUN1D3, DDB2, DDIT3, DDR2, DDX10, DDX6, DEK, DENND2B, DFFA, DIABLO, DICER1, DIDO1, DIS3, DLC1, DLG1, DMD, DMTF1, DNM2, DNMT1, DNMT3A, DOK3, DOT1L, DPH1, DPP4, DROSHA, DSC3, DSP, DUSP22, DUSP26, DYRK1A, E2F1, E2F2, E2F3, EAF2, EBF1, ECT2, ECT2L, EED, EEF1A1, EGFR, EGLN1, EGLN3, EGR1, EIF1AX, EIF3E, EIF3F, EIF4A2, EIF5B, ELF3, ELF4, ELK4, ELL, ELN, EML4, EMP1, EMP2, EP300, EPB41, EPHA1, EPHA2, EPHA5, EPHA7, EPHB2, EPHB4, EPHB6, EPS15, ERBB2, ERBB3, ERBB4, ERC1, ERCC3, ERCC4, ERG, ERRFI1, ESR1, ESR2, ESRP1, ETNK1, ETS2, ETV1, ETV6, EWSR1, EXT1, EXT2, EXTL2, EXTL3, EZH1, EZH2, EZR, FADD, FANCA, FANCC, FANCD2, FANCE, FANCG, FAS, FAT1, FBLN1, FBXO11, FBXO25, FBXO31, FBXO32, FBXW7, FCGR2B, FES, FGFR1, FGFR2, FGFRL1, FHIT, FHL1, FIP1L1, FLCN, FLI1, FLT3LG, FLT4, FNBP1, FOXO1, FOXO3, FOXO4, FOXP1, FRG1, FRK, FRMD4A, FRS3, FSTL3, FUBP1, FXN, FYRD1, GABARAP, GADD45GIP1, GAS7, GATA2, GATA3, GATA4, GBP1, GGNBP2, GJA1, GMPS, GNA11, GNA13, GNAQ, GNAS, GNMT, GOLGA5, GOPC, GPC3, GPC5, GPHN, GPRC5A, GPX3, GREM1, GRIA2, GSK3B, GSN, GSTP1, GTF2I, GTPBP4, H2AX, H2BC8, H3-3A, HACE1, HBP1, HDAC1, HDAC3, HERPUD1, HIC1, HIF1A, HINT1, HIP1, HIPK2, HIRA, HIVEP1, HIVEP3, HJURP, HLTF, HMGA2, HNF1A, HNF4A, HNRNPA2B1, HNRNPM, HOMER2, HOOK3, HOPX, HOXB13, HOXC13, HPGD, HS6ST1, HSP90AA1, HSP90AB1, HSP90B1, HSPB7, HSPD1, HTRA3, ID3, IDH1, IDH2, IFI16, IFNGR1, IFT88, IGF1, IGF2R, IGFBP3, IGFBP4, IGFBP5, IGFBP7, IKBKB, IKZF1, IKZF2, IKZF3, IL17RD, IL6ST, IL7R, ING1, ING4, ING5, INPP4B, INTS6, IQGAP2, IRAG1, IRAG2, IRF1, IRF3, IRF4, IRF5, IRF8, ISG15, ITGA5, ITGAV, ITGB3, JAK1, JAK3, JARID2, JAZF1, JDP2, JMJD1C, JUP, KANK1, KAT6A, KAT6B, KCNJ5, KDM3A, KDM3B, KDM5A, KDM6A, KDM8, KDSR, KEAP1, KIF1B, KIF5B, KL, KLF10, KLF2, KLF3, KLF5, KLHL6, KLK10, KLK2, KLK6, KMT2A, KMT2C, KRAS, KRIT1, KTN1, L3MBTL4, LARP4B, LASP1, LAT2, LATS1, LATS2, LCK, LCP1, LEF1, LEFTY1, LIMA1, LIMD1, LIN9, LITAF, LMNA, LOX, LPP, LRIG1, LRIG3, LRP1B, LRRC37A3, LRRK2, LSAMP, LZTR1, LZTS1, MAD1L1, MADD, MAEA, MAF, MAL, MAML2, MAP2K1, MAP2K2, MAP2K7, MAP3K1, MAP3K13, MAP3K4, MAP3K7, MAP3K8, MAP4K1, MAPK1, MAPK10, MAPK9, MAX, MB21D2, MBD4, MCC, MCM9, MCPH1, MDM2, MDM4, MECOM, MED12, MET, MFSD2A, MGA, MINDY3, MITF, MLF1, MLH1, MLH3, MLLT1, MLLT10, MLLT3, MLLT6, MME, MNX1, MOB1A, MOB1B, MSH2, MSH3, MSH6, MSI2, MSMB, MSN, MST1R, MT1G, MTAP, MTOR, MTSS1, MTUS1, MUC1, MUTYH, MYB, MYBBP1A, MYD88, MYH11, MYH9, MYO5A, MZB1, NACA, NBEA, NCOA1, NCOA2, NCOA6, NCOR1, NCOR2, NDRG1, NDRG2, NEDD4, NEDD4L, NEURL1, NF1, NF2, NFATC2, NFE2L2, NFIB, NFKB1, NFKBIA, NFKBIE, NHERF1, NIN, NIT2, NME1, NOL7, NONO, NOTCH1, NOTCH2, NOTCH3, NPAS2, NPM1, NR0B2, NR1I2, NR2C2, NR4A1, NRAS, NRBP1, NRCAM, NRF1, NRG1, NSD1, NSD3, NT5C2, NTRK3, NUMA1, NUMB, NUP214, NUP93, NUP98, NUPR1, NXF1, ODF2L, OLFM4, ONECUT1, OSCP1, OSGIN1, PABPC1, PACRG, PAEP, PAFAH1B1, PAFAH1B2, PAIP2, PARK7, PAWR, PAX5, PAX6, PBRM1, PBX1, PCBP1, PCCA, PCDH10, PCDH9, PCGF2, PCM1, PDCD4, PDCD5, PDE4DIP, PDGFRA, PDGFRB, PDLIM4, PDS5B, PDSS2, PEBP1, PER1, PHACTR4, PHC3, PHF6, PHLDA3, PHLPP1, PIAS1, PICALM, PIK3CA, PIK3CB, PIK3CG, PIK3R1, PIN1, PIWIL2, PKD1, PKNOX1, PLA2R1, PLAAT3, PLAAT4, PLCD1, PLCE1, PLD1, PLEKHO1, PLXNC1, PML, PMS1, PMS2, PNN, PNPLA4, POLD1, POLE, POLQ, POU2AF1, POU2F2, POU2F3, POU5F1, POU6F2, PPARA, PPARG, PPFIBP1, PPM1A, PPM1L, PPP1CA, PPP1R1B, PPP2CA, PPP2CB, PPP2R1A, PPP2R1B, PPP2R2A, PPP2R5C, PPP3CC, PPP6C, PRCC, PRDM16, PRDM2, PRDM5, PREX2, PRICKLE1, PRKAA1, PRKAA2, PRKACA, PRKAR1A, PRKCB, PRKCD, PRKCE, PRKN, PRR5, PRRX1, PSIP1, PTCH1, PTCH2, PTEN, PTGDR, PTK6, PTPA, PTPN1, PTPN11, PTPN12, PTPN13, PTPN2, PTPN6, PTPRB, PTPRC, PTPRD, PTPRJ, PTPRK, PTPRT, PYHIN1, QKI, RAB25, RAB7A, RABEP1, RAC1, RACK1, RAD23B, RAD51B, RAD54B, RAF1, RANBP2, RANBP9, RAP1A, RAP1GAP, RAP1GDS1, RARA, RARB, RASA1, RASAL1, RASAL2, RASL10A, RASSF1, RASSF2, RASSF3, RASSF4, RASSF5, RASSF8, RB1, RB1CC1, RBBP7, RBBP8, RBL1, RBL2, RBM10, RBM4, RBM43, RBM5, RBM6, RBMX, RBP1, RCHY1, RECQL4, REL, REV3L, RGS7, RHOA, RHOBTB2, RHOH, RHPN2, RIGI, RINT1, RMI2, RND3, RNF111, RNF144A, RNF180, RNF213, RNF43, RNF8, ROBO1, ROBO2, ROCK2, ROR2, ROS1, RPA1, RPL10, RPL22, RPL5, RPN1, RPS6KA2, RPS6KA3, RRAS2, RTN4, RTN4IP1, RUNX1, RUNX1T1, RUNX2, RYBP, S100A2, SAFB, SAFB2, SALL4, SAMD9L, SASH1, SCRIB, SCUBE2, SDC4, SDHA, SDHAF2, SDHB, SDHC, SDHD, SEC14L2, SELENBP1, SEMA3B, SEMA3F, SERPINB5, SERPINI2, SET, SETBP1, SETD1B, SETD2, SETDB1, SETDB2, SF3B1, SFPQ, SFRP1, SGK1, SGMS1, SH2B3, SH3GL1, SH3GLB1, SHOC2, SHQ1, SIAH1, SIRT1, SIRT2, SIRT3, SIRT6, SIX1, SKIL, SKP2, SLC34A2, SLC39A1, SLC45A3, SLIT2, SMAD2, SMAD3, SMAD4, SMARCA1, SMARCA2, SMARCA4, SMARCB1, SMARCC1, SMARCD1, SMARCE1, SMC1A, SMC3, SMCHD1, SMO, SMTNL2, SMYD4, SND1, SNX29, SOCS3, SOS1, SOX11, SOX2, SOX7, SP100, SPARC, SPARCL1, SPEN, SPI1, SPINT2, SPOP, SPRED1, SPRY2, SPRY4, SPTBN1, SRC, SRGAP3, SRSF3, SS18, SS18L1, SSBP2, ST13, ST7, STAG1, STAG2, STARD13, STAT1, STAT3, STAT5A, STAT5B, STAT6, STIL, STK10, STK11, STRADA, STRN, SUFU, SUZ12, SYK, SYNM, SYNPO2, TAF1, TAF15, TAL1, TANK, TBL1XR1, TBL2, TCEA1, TCF12, TCF3, TCF4, TCF7L2, TEC, TERT, TET2, TFAP2A, TFE3, TFEB, TFG, TFPT, TFRC, TGFB1, TGFBI, TGFBR2, TGFBR3, TGM3, THBD, THBS1, THRB, TMEM127, TMPRSS2, TMPRSS6, TNFAIP3, TNFRSF10A, TNFRSF10B, TNFRSF11A, TNFRSF14, TNK1, TOM1L2, TOP1, TOPORS, TP53, TP53BP1, TP53BP2, TP63, TP73, TPM3, TPM4, TPTE2, TRAF2, TRAF3, TREX2, TRIM13, TRIM24, TRIM27, TRIM33, TRIM35, TRIP11, TRIP13, TRIT1, TRRAP, TSC1, TSC2, TSC22D1, TSG101, TSHR, TSPAN13, TTC4, TTF1, TTK, TUSC3, TXNIP, TYRO3, UBE2A, UBE4B, UBIAD1, UBR5, UCHL1, UHRF2, UIMC1, UNC5A, UNC5B, UNC5D, USP12, USP33, USP6, USP8, USP9X, UVRAG, VAV1, VDR, VEGFA, VEZT, VHL, VIL1, VPS53, VSNL1, WDR48, WHR1, WNK2, WNT5A, WNT7A, WRN, WWOX, WWTR1, XAF1, XPA, XPC, XPO1, XPO5, XRCC5, YAP1, YLPM1, YPEL3, YWHAE, ZBTB16, ZBTB20, ZBTB4, ZBTB48, ZBTB7A, ZBTB7C, ZC3H13, ZDHHC2, ZFHX3, ZFP36L2, ZFX, ZHX2, ZIC1, ZMYM2, ZMYND11, ZNF185, ZNF208, ZNF234, ZNF280D, ZNF292, ZNF331, ZNF366, ZNF382, ZNF430, ZNF521, ZNF668, ZNRF3, ZRSR2, ZYX
Column: mmc25.xlsx-TableS3-Unnamed_2
Caption: Supplementary Table S3The potentially functional A-to-I RNA editing events

Genes (1087): A1CF, ABI1, ABI2, ABL1, ABL2, ACP3, ACSL3, ACSL6, ACVR1, ACVR1B, ACVR1C, ACVR2A, ACY1, ADAMTS18, ADAMTS9, ADARB1, AFF1, AFF3, AFF4, AHCYL1, AHR, AHRR, AIM2, AIMP1, AIMP2, AJAP1, AJUBA, AKAP12, AKAP9, AKT1, AKT2, AKT3, ALB, ALPL, ANGPTL4, ANP32A, ANXA1, ANXA7, APAF1, APC, APOL1, ARAF, ARB2A, ARF1, ARHGAP26, ARHGAP29, ARHGAP35, ARHGAP5, ARHGEF12, ARID1A, ARID1B, ARID2, ARID4A, ARID4B, ARID5B, ARL11, ARL6IP5, ARMC10, ARMC5, ARNT, ASPSCR1, ASS1, ASXL1, ASXL2, ATF1, ATF3, ATF7IP, ATG5, ATM, ATP1A1, ATR, ATRX, AXIN1, AZGP1, B2M, BACH1, BACH2, BANP, BAP1, BASP1, BATF2, BAX, BBC3, BCL10, BCL11B, BCL2, BCL3, BCL7A, BCL9L, BCORL1, BCR, BECN1, BICRA, BIN1, BIRC3, BIRC6, BLCAP, BLM, BLNK, BMF, BMPR1A, BMPR2, BNIP3L, BRAF, BRCA1, BRCA2, BRD4, BRD7, BRF1, BRMS1, BTG3, BUB1B, C3orf70, CABLES1, CACNA1D, CADM2, CADM3, CALR, CAMK2N1, CAMTA1, CANT1, CAPG, CARD11, CARS1, CASP2, CASP8, CAT, CAV1, CAVIN3, CBFA2T3, CBFB, CBL, CBLB, CBLC, CBX5, CCAR1, CCAR2, CCDC136, CCDC6, CCDC66, CCDC91, CCNB1IP1, CCNC, CCND1, CCND2, CCND3, CCNE1, CD28, CD4, CD44, CD58, CD70, CD74, CD79A, CD82, CDC27, CDC50A, CDC73, CDCP1, CDH1, CDH11, CDH13, CDH17, CDH4, CDK12, CDK4, CDK6, CDKN1A, CDKN1B, CEACAM1, CEBPA, CEBPD, CEP43, CFTR, CHD1, CHD2, CHD4, CHEK1, CHEK2, CHFR, CIITA, CIZ1, CLIP1, CLTC, CLU, CMTM3, CNBP, CNDP2, CNN1, CNTRL, COP1, COPS2, CPNE7, CREB1, CREB3L1, CREB3L2, CREBBP, CREM, CRIPTO, CRTC1, CRTC3, CS, CSDE1, CSF3R, CSMD1, CSMD3, CSNK1A1, CSRNP1, CTCF, CTCFL, CTDSPL, CTNNB1, CTNNBIP1, CTNND1, CTNND2, CUL1, CUL2, CUL3, CUL5, CUX1, CXCR2, CXXC5, CYB561D2, CYB5A, CYGB, CYSLTR2, DAB2IP, DACH1, DAPK1, DAPK2, DAPK3, DCDC2, DCN, DCTN1, DCUN1D3, DDB2, DDIT3, DDR2, DDX10, DDX6, DEK, DENND2B, DFFA, DIABLO, DICER1, DIDO1, DIS3, DLC1, DLG1, DMD, DMTF1, DNM2, DNMT1, DNMT3A, DOK3, DOT1L, DPH1, DPP4, DROSHA, DSC3, DSP, DUSP22, DUSP26, DYRK1A, E2F1, E2F2, E2F3, EAF2, EBF1, ECT2, ECT2L, EED, EEF1A1, EGFR, EGLN1, EGLN3, EGR1, EIF1AX, EIF3E, EIF3F, EIF4A2, EIF5B, ELF3, ELF4, ELK4, ELL, ELN, EML4, EMP1, EMP2, EP300, EPB41, EPHA1, EPHA2, EPHA5, EPHA7, EPHB2, EPHB4, EPHB6, EPS15, ERBB2, ERBB3, ERBB4, ERC1, ERCC3, ERCC4, ERG, ERRFI1, ESR1, ESR2, ESRP1, ETNK1, ETS2, ETV1, ETV6, EWSR1, EXT1, EXT2, EXTL2, EXTL3, EZH1, EZH2, EZR, FADD, FANCA, FANCC, FANCD2, FANCE, FANCG, FAS, FAT1, FBLN1, FBXO11, FBXO25, FBXO31, FBXO32, FBXW7, FCGR2B, FES, FGFR1, FGFR2, FGFRL1, FHIT, FHL1, FIP1L1, FLCN, FLI1, FLT3LG, FLT4, FNBP1, FOXO1, FOXO3, FOXO4, FOXP1, FRG1, FRK, FRMD4A, FRS3, FSTL3, FUBP1, FXN, FYRD1, GABARAP, GADD45GIP1, GAS7, GATA2, GATA3, GATA4, GBP1, GGNBP2, GJA1, GMPS, GNA11, GNA13, GNAQ, GNAS, GNMT, GOLGA5, GOPC, GPC3, GPC5, GPHN, GPRC5A, GPX3, GREM1, GRIA2, GSK3B, GSN, GSTP1, GTF2I, GTPBP4, H2AX, H3-3A, HACE1, HBP1, HDAC1, HDAC3, HERPUD1, HIC1, HIF1A, HINT1, HIP1, HIPK2, HIRA, HIVEP1, HIVEP3, HJURP, HLTF, HMGA2, HNF1A, HNF4A, HNRNPA2B1, HNRNPM, HOMER2, HOOK3, HOPX, HOXB13, HOXC13, HPGD, HS6ST1, HSP90AA1, HSP90AB1, HSP90B1, HSPB7, HSPD1, HTRA3, ID3, IDH1, IDH2, IFI16, IFNGR1, IFT88, IGF1, IGF2R, IGFBP3, IGFBP4, IGFBP5, IGFBP7, IKBKB, IKZF1, IKZF2, IKZF3, IL17RD, IL6ST, IL7R, ING1, ING4, ING5, INPP4B, INTS6, IQGAP2, IRAG1, IRAG2, IRF1, IRF3, IRF4, IRF5, IRF8, ISG15, ITGA5, ITGAV, ITGB3, JAK1, JAK3, JARID2, JAZF1, JDP2, JMJD1C, JUP, KANK1, KAT6A, KAT6B, KCNJ5, KDM3A, KDM3B, KDM5A, KDM6A, KDM8, KDSR, KEAP1, KIF1B, KIF5B, KL, KLF10, KLF2, KLF3, KLF5, KLHL6, KLK10, KLK2, KLK6, KMT2A, KMT2C, KRAS, KRIT1, KTN1, L3MBTL4, LARP4B, LASP1, LAT2, LATS1, LATS2, LCK, LCP1, LEF1, LEFTY1, LIMA1, LIMD1, LIN9, LITAF, LMNA, LOX, LPP, LRIG1, LRIG3, LRP1B, LRRC37A3, LRRK2, LSAMP, LZTR1, LZTS1, MAD1L1, MADD, MAEA, MAF, MAL, MAML2, MAP2K1, MAP2K2, MAP2K7, MAP3K1, MAP3K13, MAP3K4, MAP3K7, MAP3K8, MAP4K1, MAPK1, MAPK10, MAPK9, MAX, MB21D2, MBD4, MCC, MCM9, MCPH1, MDM2, MDM4, MECOM, MED12, MET, MFSD2A, MGA, MINDY3, MITF, MLF1, MLH1, MLH3, MLLT1, MLLT10, MLLT3, MLLT6, MME, MNX1, MOB1A, MOB1B, MSH2, MSH3, MSH6, MSI2, MSMB, MSN, MST1R, MT1G, MTAP, MTOR, MTSS1, MTUS1, MUC1, MUTYH, MYB, MYBBP1A, MYD88, MYH11, MYH9, MYO5A, MZB1, NACA, NBEA, NCOA1, NCOA2, NCOA6, NCOR1, NCOR2, NDRG1, NDRG2, NEDD4, NEDD4L, NEURL1, NF1, NF2, NFATC2, NFE2L2, NFIB, NFKB1, NFKBIA, NFKBIE, NHERF1, NIN, NIT2, NME1, NOL7, NONO, NOTCH1, NOTCH2, NOTCH3, NPAS2, NPM1, NR0B2, NR1I2, NR2C2, NR4A1, NRAS, NRBP1, NRCAM, NRF1, NRG1, NSD1, NSD3, NT5C2, NTRK3, NUMA1, NUMB, NUP214, NUP93, NUP98, NUPR1, NXF1, ODF2L, OLFM4, ONECUT1, OSCP1, OSGIN1, PABPC1, PACRG, PAEP, PAFAH1B1, PAFAH1B2, PAIP2, PARK7, PAWR, PAX5, PAX6, PBRM1, PBX1, PCBP1, PCCA, PCDH10, PCDH9, PCGF2, PCM1, PDCD4, PDCD5, PDE4DIP, PDGFRA, PDGFRB, PDLIM4, PDS5B, PDSS2, PEBP1, PER1, PHACTR4, PHC3, PHF6, PHLDA3, PHLPP1, PIAS1, PICALM, PIK3CA, PIK3CB, PIK3CG, PIK3R1, PIN1, PIWIL2, PKD1, PKNOX1, PLA2R1, PLAAT3, PLAAT4, PLCD1, PLCE1, PLD1, PLEKHO1, PLXNC1, PML, PMS1, PMS2, PNN, PNPLA4, POLD1, POLE, POLQ, POU2AF1, POU2F2, POU2F3, POU5F1, POU6F2, PPARA, PPARG, PPFIBP1, PPM1A, PPM1L, PPP1CA, PPP1R1B, PPP2CA, PPP2CB, PPP2R1A, PPP2R1B, PPP2R2A, PPP2R5C, PPP3CC, PPP6C, PRCC, PRDM16, PRDM2, PRDM5, PREX2, PRICKLE1, PRKAA1, PRKAA2, PRKACA, PRKAR1A, PRKCB, PRKCD, PRKCE, PRKN, PRR5, PRRX1, PSIP1, PTCH1, PTCH2, PTEN, PTGDR, PTK6, PTPA, PTPN1, PTPN11, PTPN12, PTPN13, PTPN2, PTPN6, PTPRB, PTPRC, PTPRD, PTPRJ, PTPRK, PTPRT, PYHIN1, QKI, RAB25, RAB7A, RABEP1, RAC1, RACK1, RAD23B, RAD51B, RAD54B, RAF1, RANBP2, RANBP9, RAP1A, RAP1GAP, RAP1GDS1, RARA, RARB, RASA1, RASAL1, RASAL2, RASL10A, RASSF1, RASSF2, RASSF3, RASSF4, RASSF5, RASSF8, RB1, RB1CC1, RBBP7, RBBP8, RBL1, RBL2, RBM10, RBM4, RBM43, RBM5, RBM6, RBMX, RBP1, RCHY1, RECQL4, REL, REV3L, RGS7, RHOA, RHOBTB2, RHOH, RHPN2, RIGI, RINT1, RMI2, RND3, RNF111, RNF144A, RNF180, RNF213, RNF43, RNF8, ROBO1, ROBO2, ROCK2, ROR2, ROS1, RPA1, RPL10, RPL22, RPL5, RPN1, RPS6KA2, RPS6KA3, RRAS2, RTN4, RTN4IP1, RUNX1, RUNX1T1, RUNX2, RYBP, S100A2, SAFB, SAFB2, SALL4, SAMD9L, SASH1, SCRIB, SCUBE2, SDC4, SDHA, SDHAF2, SDHB, SDHC, SDHD, SEC14L2, SELENBP1, SEMA3B, SEMA3F, SERPINB5, SERPINI2, SET, SETBP1, SETD1B, SETD2, SETDB1, SETDB2, SF3B1, SFPQ, SFRP1, SGK1, SGMS1, SH2B3, SH3GL1, SH3GLB1, SHOC2, SHQ1, SIAH1, SIRT1, SIRT2, SIRT3, SIRT6, SIX1, SKIL, SKP2, SLC34A2, SLC39A1, SLC45A3, SLIT2, SMAD2, SMAD3, SMAD4, SMARCA1, SMARCA2, SMARCA4, SMARCB1, SMARCC1, SMARCD1, SMARCE1, SMC1A, SMC3, SMCHD1, SMO, SMTNL2, SMYD4, SND1, SNX29, SOCS3, SOD2, SOS1, SOX11, SOX2, SOX7, SP100, SPARC, SPARCL1, SPEN, SPI1, SPINT2, SPOP, SPRED1, SPRY2, SPRY4, SPTBN1, SRC, SRGAP3, SRSF3, SS18, SS18L1, SSBP2, ST13, ST7, STAG1, STAG2, STARD13, STAT1, STAT3, STAT5A, STAT5B, STAT6, STIL, STK10, STK11, STRADA, STRN, SUFU, SUZ12, SYK, SYNM, SYNPO2, TAF1, TAF15, TAL1, TANK, TBL1XR1, TBL2, TCEA1, TCF12, TCF3, TCF4, TCF7L2, TEC, TERT, TET2, TFAP2A, TFE3, TFEB, TFG, TFPT, TFRC, TGFB1, TGFBI, TGFBR2, TGFBR3, TGM3, THBD, THBS1, THRB, TMEM127, TMPRSS2, TMPRSS6, TNFAIP3, TNFRSF10A, TNFRSF10B, TNFRSF11A, TNFRSF14, TNK1, TOM1L2, TOP1, TOPORS, TP53, TP53BP1, TP53BP2, TP63, TP73, TPM3, TPM4, TPTE2, TRAF2, TRAF3, TREX2, TRIM13, TRIM24, TRIM27, TRIM33, TRIM35, TRIP11, TRIP13, TRIT1, TRRAP, TSC1, TSC2, TSC22D1, TSG101, TSHR, TSPAN13, TTC4, TTF1, TTK, TUSC3, TXNIP, TYRO3, UBE2A, UBE4B, UBIAD1, UBR5, UCHL1, UHRF2, UIMC1, UNC5A, UNC5B, UNC5D, USP12, USP33, USP6, USP8, USP9X, UVRAG, VAV1, VDR, VEGFA, VEZT, VHL, VIL1, VPS53, VSNL1, WDR48, WHR1, WNK2, WNT5A, WNT7A, WRN, WWOX, WWTR1, XAF1, XPA, XPC, XPO1, XPO5, XRCC5, YAP1, YLPM1, YPEL3, YWHAE, ZBTB16, ZBTB20, ZBTB4, ZBTB48, ZBTB7A, ZBTB7C, ZC3H13, ZDHHC2, ZFHX3, ZFP36L2, ZFX, ZHX2, ZIC1, ZMYM2, ZMYND11, ZNF185, ZNF208, ZNF234, ZNF280D, ZNF292, ZNF331, ZNF366, ZNF382, ZNF430, ZNF521, ZNF668, ZNRF3, ZRSR2, ZYX
Column: mmc25.xlsx-TableS3-Unnamed_3
Caption: Supplementary Table S3The potentially functional A-to-I RNA editing events

Paper: PMC10787018
